Paper: PMC5385432
Gene lists read by software from the paper's tables and supplementary files (Rummagene). Names were converted to human gene symbols, whatever the organism studied; row order is not kept.

Column: WJCO-8-106.nxml--Markers
Caption: several factors considered BCSC markers in several breast cancer cell lines like, including CD44, ALDH**1**  Breast cancer stem cells markersMETCD133CD338ALDH1Bmi IGLI ISox2Oct-4NANOG
Genes (8): ITGB3, ITGB1, ERBB2, CD24, MUC1, ITGA6, CD44, CD47

Column: WJCO-8-106.nxml--Markers_1
Caption: several factors considered BCSC markers in several breast cancer cell lines like, including CD44, ALDH**1**  Breast cancer stem cells markersMETCD133CD338ALDH1Bmi IGLI ISox2Oct-4NANOG
Genes (6): MET, ABCG2, PROM1, NANOG, ALDH1A1, POU5F1
